Paper: PMC5844893 (part 4 of 4)
Gene lists read by software from the paper's tables and supplementary files (Rummagene). Names were converted to human gene symbols, whatever the organism studied; row order is not kept.

Column: 41598_2018_22753_MOESM6_ESM.xlsx-ASD_sus_vs_Cohort-Gene_ID; 41598_2018_22753_MOESM6_ESM.xlsx-ASD_sus_vs_Cohort-Gene_Name
Caption: ASD and a fold change between the offspring with and without ASD larger than 0.**5**  Table S5
Genes (42): SGSM3, ZNF827, DOCK10, MYO16, ERMN, HYDIN, JARID2, SCN5A, SND1, DEPDC5, KMT5B, CACNA1H, ACHE, OCRL, LRP2, CD44, MBD4, SLC16A3, CEP290, DAPK1, DLG4, PLAUR, GOLM2, CACNA1A, PDE4B, CDC42BPB, GNAS, SERPINE1, HLA-B, PARD3B, ZBTB20, MSR1, CSNK1D, SLC30A3, SMARCA2, BIN1, GUCY1A2, P2RX5, MEF2C, PDE1C, CNTN4, DLG1

Column: 41598_2018_22753_MOESM7_ESM.xlsx-Genes-Unnamed_3
Caption: 2. Rather than use the typical two-fold change, we used a fold change of 3.1**6**  Table S6
Genes (1056): GABARAPL1, ZNF449, MRPL37, GAS7, FAS, RPL28, C3orf70, TTBK2, SRD5A3, ADAMTSL1, SMIM15, INPP5F, RUBCNL, PABPC1L2A, XPO1, PSMD7, PCDHB10, CMAS, KLHDC2, MIGA1, ST8SIA1, BECN1, APBB1, SHD, CA13, PEX5L, ACTR1B, PLOD1, TCEAL7, GALM, FTL, C3orf62, MTMR2, SAMM50, SCN4B, RHOBTB1, KIFAP3, C6orf136, SLC25A40, PORCN, ARID5A, PHLDA1, SERINC3, SAT1, IL33, ADSS2, TXNRD1, PEX5, CSTB, C1QL1, FIS1, PLLP, ASAH2B, SAE1, ZYG11B, REPS2, NFKBIZ, NGEF, LRRC47, SH3TC1, LPP, SYTL3, OTUD4, ABCA10, ARMCX6, CXCL16, P4HA1, ENOPH1, HSPB1, PIK3CB, USP53, TPD52L2, HID1, STRBP, IDH3A, CSF2RB, KIF7, RAB8B, MCRS1, DYNLT5, S1PR1, EXTL2, SCN1B, FKBP10, MKNK2, AAGAB, USP32, FOXJ1, IL17RB, SVOP, MR1, RXRA, STK17A, KLB, UNC80, FGF11, PYCR1, CADPS2, BCL2L11, CRTAC1, TRAPPC11, H2BC11, SMO, ZNF554, GEM, SEZ6L2, ADRA1A, GRAMD2A, TLE1, EYA2, ATR, YAP1, TUBGCP5, MYCL, ATP1B1, RFX2, TOPORS, FAM81A, C2CD5, TEAD1, KCNA1, P3H2, TTC23, CYRIB, CHSY1, PTTG1IP, DOCK3, KCNK13, ARID5B, DZIP1L, TGFB2, DERL1, MDGA2, NTSR2, PRPS1, SDC2, MID1, CHRDL1, ERLIN1, KCNS3, TMEM177, EHD4, PTBP1, TSPAN4, DDX1, UCHL5, H2BC5, RBM12B, NNT, TXNL4B, GPR85, RNASE1, TUBB6, CLASP2, CCNG1, PRPF19, PLSCR4, PLCB1, RABEPK, PPP3CA, SLC25A3, LGI3, PLTP, TOR1B, MOB1A, NR2E1, FGD6, SLC25A20, HR, PYGO1, COL25A1, NDUFS2, HMOX1, BNIP3L, PDLIM5, ATP5F1A, ORC2, TMEM14A, RPS20, FERMT2, CHRNB3, TESPA1, NOTCH2, SYT2, TRIM4, GOLM1, RASGRF1, ZBTB1, PNMA3, HSF1, PSD4, CADM1, ZNF804B, KLHL21, SEC14L5, DCTN2, LILRB1, DDHD2, SERTAD4, PLSCR1, KLF5, WNT9B, SERGEF, OCIAD1, CCDC18, EFNB1, GNG5, MAOA, NARS1, PBXIP1, TNIP2, BAG3, CCDC184, EMP1, E2F1, FARSA, MTR, AEN, CCDC102A, GPR137B, SFTPD, F2R, STXBP5L, PTPRD, EIF3K, GTF2F2, RP2, ATG14, STK17B, CD99, NFKB2, PPP2R5B, SWAP70, FGF2, LACTB, CD59, ACTR1A, WBP1L, SBF2, STXBP4, SPRY1, ARMC1, NCBP1, FARSB, PPP1R16A, CDK14, TMEM176A, PTPRZ1, DNMBP, SLC39A10, PDLIM3, DCTN1, USF1, UBL7, DHCR24, ERCC6, CORO2A, SLC44A3, MSN, PABPC4, TIMM17A, ZNF117, PTBP3, ANKRD36, CLSTN3, ARHGAP6, ABCG2, PLEKHF2, SLC16A7, SMYD2, BTG3, PARD6A, TTC19, ABHD17C, BBS7, PVALB, PYGL, ANAPC7, HGF, HSPA6, CTSC, ZNF516, FBXO30, TPP2, TBC1D4, SEC23A, ADORA1, CARNS1, ABHD12, EIF5A2, LCMT1, NADK2, NT5DC1, NIPA1, MPZL1, PIK3R1, IFITM2, TPRG1, PPP2R1A, OAT, TMEM167B, WEE1, MTX2, UBE2QL1, LCA5, NECTIN2, NBPF10, ZNF740, SLC5A2, MAP2K3, STAU2, DIPK1A, TRPC4AP, SESN2, CNN3, USP9Y, UBE2I, FAHD2B, SGSH, DLGAP1, SLC7A2, SPDEF, ZRANB1, RCOR3, RXRB, MAPKAPK3, ADAM22, MEX3A, TTLL7, TMED10, CLEC2L, NXN, PRKCE, ZNF217, MFN1, NUFIP2, MRPS9, TMC5, IRGQ, SPATA31H1, UBE2H, RAB31, H2BC18, CD63, EMX2, IDH1, SYT12, MRAP2, DBH, MMP19, ACAA2, ATOH8, SDHA, PLCB3, EDA, PEX11B, PNP, NQO1, SLC12A7, MON2, GSTA4, STAT3, ATG4D, SLC12A2, GPCPD1, GLRB, ZFR, PLB1, PLXDC1, SMIM43, RREB1, FAM219A, RFNG, ATG16L1, DNAJC18, ANAPC1, COX7A1, SLC35B4, NHLH2, UVRAG, HPF1, FIBP, ADAM23, RAB13, FAM174A, CCDC8, PM20D2, CORO2B, NOXRED1, EMP3, ZNF579, TMOD3, SLC7A11, GABRE, SAMD8, ITPR1, DCUN1D2, DPY19L3, NUP98, BEX5, ZC3HAV1, ATG2B, MTMR7, PCDHB6, PLBD2, SIRAL1, EMILIN1, ME1, VDAC3, MCL1, LAPTM4A, ABHD3, GADD45G, KCNJ11, RHOBTB3, VWC2, OXR1, MYG1, PTPN13, AHCY, BCAS3, RUNX1, USP19, ANXA6, IPO13, IFRD1, CDC42EP4, GNAI3, CCDC25, LONRF3, IQCB1, IFI16, SOWAHB, TGFBR3, MTMR11, SOX6, SLC3A2, SARDH, MTMR4, C1R, EIF4EBP1, LMBRD1, GNA13, CASD1, CARMIL1, ITFG1, SPRED1, CACTIN, UBAP1L, LANCL1, RNF113A, BCL6, ARHGAP5, ZNF761, DGKI, SSC4D, GRID1, CHIC1, BMERB1, DNAJC6, RPN2, AK4, NUP210L, SLC4A8, CDKN1A, APOE, FNDC3B, N4BP2, ZFAND6, SANBR, ARL6, LIN54, MYO1F, APOC1, ASAP3, SNU13, WDR62, OXA1L, KCNS1, USP39, LARP6, ENO2, RCAN2, THBS1, GARNL3, WSCD1, FAM131B, MAP4K2, TMEM47, FTSJ1, SYT11, BMPER, GTF3C2, KCNJ3, MOAP1, MAML2, ASH2L, DYNC1I1, CFAP206, NABP2, RELA, CALM2, PDE10A, FGFRL1, STN1, COQ6, INTS15, SUCLG1, TXLNA, FNDC3A, GRIN2A, ENY2, ATRN, TNFAIP3, FAM107A, FGL1, UQCC5, LHX2, RNF157, BMP2K, EIF2D, INTU, VAMP1, MAPKAPK2, NUAK1, SLC29A1, IPCEF1, NFAM1, TUBG1, PDE4DIP, RAB29, SLC33A2, CTXN3, ARFGEF2, MDFIC, COL9A2, IFT52, ZBBX, SNRPG, FAAP20, ANK3, RNF122, SFMBT2, STYXL1, WDR1, SMG6, GPIHBP1, SLC2A12, TCIRG1, DHPS, SLC35B3, LYPLAL1, C5AR1, PLXNB2, NRN1, FAM220A, EIF3F, TMED5, TRIM25, ITM2A, CD99L2, COPS7A, DSC2, PAFAH1B1, UQCRH, ARHGAP45, SPTY2D1, KLHL6, RASGEF1B, TOR1AIP2, CAND2, GLS2, LHFPL1, PALLD, ABHD2, CLCN4, ORC3, AFF4, LGALS3, DCAF8, PROS1, PREPL, TOR1A, ZFP36L1, PKNOX1, FGF12, ARIH2, KLF13, AK3, CAMK2G, NMRAL1, EPS15, ARHGAP18, FBXO8, FEM1C, TRIM37, SH2D4A, AFG3L2, ABCG4, MPPED2, WDR73, GLIS3, C2CD4A, TAGLN3, OTUD7A, ANKS6, POLR3F, AKAP13, SPI1, ZNF365, MAP3K9, CBFB, HIC1, ARID3A, IGSF8, PPIL4, TRIM3, EPHA8, RPS19, ZBTB10, OPN3, SRSF10, LPCAT4, ATL1, BMPR1A, CD14, SLC1A3, ECPAS, RBM47, DHRS3, NRXN3, PARP6, GLMN, GPLD1, LYN, SBNO2, GABRA2, FGF14, SULT4A1, LTN1, ZNF844, RAB37, CELSR2, AMOT, RMND5B, VPS36, DCUN1D4, HCLS1, CMTM6, TP53BP2, MCC, NFIL3, NCALD, HYCC1, MAP7D3, CD274, CADPS, JUN, DOCK7, ACO1, TMX4, DPYSL3, HERC3, UCP2, COL19A1, ACKR3, GRAMD1B, TENT5C, TMSB4Y, FCGR2A, C3orf80, PSME3IP1, ARHGEF2, SLC45A1, CUTA, ABCA1, H4C5, DNAJC3, RNMT, CACHD1, ARHGEF26, TCEA3, ARHGAP42, IFNAR1, SLC2A4RG, BCL2L2, RAVER2, BCCIP, CLDN10, ITGAV, FSD1, LNP1, TMEM169, RHOC, OGDHL, FRG1, ARRDC3, WWTR1, RAD18, PRKAR1A, SCN2A, LRIF1, LRRIQ1, OSBPL11, ANO6, PLOD2, UBTD1, EVC2, CAMKK2, CPNE3, KCNA2, HECW2, HACL1, SLC36A1, RIT1, RHPN2, RTKN2, GDPD1, ZNF25, AXL, FBXO9, TOMM20, NABP1, ATP10D, PCDHA1, PLAUR, GPC4, INPP5J, TNFRSF10D, TGIF1, ATP6V0E1, TLR4, L3MBTL3, PACSIN3, C6orf118, GNG12, TRPS1, ANKRD28, AFF1, CA12, MYH7, SMURF2, BIRC3, SLC24A2, ATP2B2, IQSEC1, GJA1, NET1, EPS8L1, GALNT6, RASGRP1, STOM, SLC8A1, TCEAL9, PSMC2, SPPL2A, SMAD1, TTLL11, MOB1B, LRP8, CANX, H2AC11, VPS16, SLC25A43, ZBTB42, NT5C2, S100A16, SERP1, UQCC3, KCNH8, CD300A, ITPRIP, MAGEE1, TRAF3IP2, FERMT3, PKN2, BTG1, KCNE4, FBLN7, NDUFS3, NEMP2, SUV39H1, ASB13, ASB8, GPSM1, SYT17, CIDEA, NEK6, LYNX1, MAP6D1, CD302, MAPK9, ATP6AP2, DNAJB1, IL6ST, TOPBP1, DNM3, AKR1C3, FZD1, SLC38A5, PICK1, ATP6V1E1, BTF3L4, CHST11, AP1AR, NFU1, CCDC78, ENAH, TRPC1, ATP1A1, RASSF8, FAM234B, FAM43B, LYPD1, NUP210, KLHL3, PREP, GXYLT1, ZNF18, PPM1H, TNFRSF11B, SLC1A4, AKAP6, VIM, FHOD1, FPR1, GPR12, CNOT6, STON2, PARVG, PHF21B, CHGA, FAM161A, PPP1R18, FYRD1, TNFSF13B, TMEM26, USP42, SLC27A4, WLS, RDH10, PAPSS1, GPR61, PDCD6IP, PCMT1, TBC1D7, PAPOLA, OTUB1, LCP1, UGDH, KCNAB1, ZNF385B, CMTR1, SDC1, NECAB1, PXN, TUBB2B, CHN1, PLCE1, KDM1B, SCN8A, OPHN1, BMPR1B, GRTP1, DNPEP, COPG1, FKBP14, KCNN3, MBTPS2, OPTN, MAT2B, DYRK3, ANTXR2, NUDT17, LSP1, THAP2, NOMO1, HINT1, CARD14, AUH, QTMAN, DISP3, MERTK, VPS11, SEMA3G, PSMG3, SLC1A5, UBR3, VPS25, NDUFV1, PPIA, LIMD1, UBAP2, GTF3C6, MCAT, MTX3, DNLZ, GNA12, RGS4, EDN3, DEPDC5, ABCC8, HIF1A, SYT3, SLC25A1, EPS8, CASP7, CCIN, PARD3, PEA15, FBXW7, SLC25A12, SPTSSB, WDR54, NAPG, PTAR1, KDM3A, SUCLA2, MLF1, NDRG3, IGFBP5, DDAH2, TSPAN6, EPB41L3, PELI3, ZMYM1, SEMA7A, RAMP1, NOVA1, HAS2, LAMTOR4, H3C3, TADA1, CABP1, ABTB1, SNX14, NUPR1, TNFRSF1A, H2AC12, CLCN3, SLC16A9, TNFRSF10B, LPIN1, PJA2, HENMT1, PNRC2, CD4, DIRAS2, PPP1R3B, USP33, MARCHF3, CKAP5, PGAP6, RFLNB, PPOX, TOP2B, ATP5F1D, IKBIP, KCTD6, DIRAS1, GPR137C, CAMTA1, GOT1, ZBTB24, RIMKLA, ATP5F1B, FAH, H2BC21, DSE, SLC25A36, KLHDC3, CACNA2D3, GHR, ERLIN2, RAB20, SLC22A15, SV2B, NCBP2, PPIP5K2, FGD4, RAB3GAP2, SESTD1, CAPN15, ZC3H12A, SHC1, RRAGA, MEX3D, MDK, MFN2, MGST1, DNM1L, SPHK1, HCN4, GABRB2, MFSD6, EHBP1L1, DHX34, SOAT1, ICA1, ANAPC5, SLC25A14, TUBA4A, CERCAM, GPR158, CAMK4, FBXO25, TPD52L1, SNX17, NXPH3, DLAT, ADGRG1, EZR, SPTLC3, VASP, DNALI1, EMILIN3, ATP2B1, NHS, LTBR, CYP4F11, SEC61A1, CD58, SH3GLB1, RETREG2, DOP1B, S100A10, SRGAP1, CLU, FLNA, NIF3L1, AGK, PLEKHA4, CPLX1, ACTR3C, ARHGAP44, POR, COLGALT1, PPP1R14B, CNTNAP1, CEBPB, CHPT1, IPMK, MT2A, NTN4, SLC16A3, TSPAN5, UQCRFS1, MAFF, NDUFS1, KIFBP, TGFB1, MXD1, TARBP1, SRI, GABRA1, BPNT2
